Paper: PMC9480926
Source: Rummagene, which extracts columns of genes from supplementary tables. Genes are given as human symbols even where the study used another organism, and not in the table's order.

Column: BRB3-12-e2744-s001.docx-0-Patient_ID
Caption: 2. The precise clinical features and electrophysiological data of patients are shown in Table **S1**  Supplementary Table 1. Clinical features and neurophysiologic data of CMT patients  Click here for additional data file
Genes (9): BBS9, C2, C3, C4A, C6, C7, POLR3G, POLR3H, TBL1XR1
